Gene lists read by software from the paper's tables and supplementary files (Rummagene). Names were converted to human gene symbols, whatever the organism studied; row order is not kept.

Genes (12): CCR7 CCR5 CCR8 CCR4 CCR9 CD14 CCR6 CCR1 BMPR2 CCR3 CCR2 BTC
Column: jcmm0018-2189-sd1.doc-2-Name
Caption: chemokines, adipokine, growth factors, angiogenic factors, proteases, soluble receptors, soluble adhesion molecules, etc.; Table **S1**  Proteins measured with cytokine antibody array

Paper: PMC4224553
